Paper: PMC10807170 (part 11 of 11)
Gene lists read by software from the paper's tables and supplementary files (Rummagene). Names were converted to human gene symbols, whatever the organism studied; row order is not kept.

Column: 12864_2024_10013_MOESM5_ESM.xlsx-Beta_DEGs-Unnamed_15
Genes (1809): LAMTOR2, PATJ, GNAQ, LDHA, ATRX, ZNF207, ARPC4, TGFB2, OXA1L, MAP1A, ACLY, LDLR, FAM50A, HNRNPA0, SRRM2, ST6GALNAC5, ITGB1, PLXNA1, CLTB, MAPK1, INHBA, HEPACAM2, WASHC5, UBE2G1, TDG, COL5A2, LPCAT4, FAU, MTF2, ZNHIT1, GNG5, PLXNA3, SEMA3C, SSR1, ASCL2, HNRNPAB, PCNX1, MNX1, CDIPT, METTL26, MZT2B, HYAL2, EIF3F, HIF1A, MAGEF1, RPAIN, CLTC, PDRG1, MRPS34, CBFB, RB1CC1, MORF4L2, PYM1, SLC25A23, MRPL37, TTYH3, RTL8C, UBE2D1, HMGCR, KIF5C, ERLN, TAF11, PLEKHO1, MVK, U2AF2, ADD1, GAP43, MYDGF, FAM13C, ZCCHC3, FIGN, KIF1A, LZTS3, TUBA1A, PPP1R17, AGFG1, RTN1, LBH, VCAN, COQ4, DNAJB14, RPL22L1, SOX11, RAP1B, ZDHHC16, PIP4P2, ATP5MG, PLPBP, CAMSAP3, MSMO1, SLC25A33, TMOD2, RYBP, SLC35B1, ERO1B, KCTD12, NOVA2, TAF13, HSP90B1, ARL8A, NRIP1, ATOX1, SHC2, ADGRL1, SHISA5, GABBR2, HIC2, PHLDA1, PPP2CA, CENPV, CCDC186, SELENOW, BBLN, FDPS, CIAO2A, MTCH2, ALG2, SMIM30, DKK3, EFNB3, CD36, MIMS2, FKBP1A, CNPY2, CTPS1, WDR6, RXRA, RPS12, ARL5B, DLK1, RPS27, ATAT1, OAZ2, AIDA, ETS2, INPP1, SPOCK2, SPINT2, ITGB1BP1, AKAP11, PCBP2, USF2, RNPS1, FOXO3, BTF3L4, PRTFDC1, CAP1, FSCN1, MTPN, CIZ1, ACTN1, FAM131C, IGFBPL1, TSSC4, SRSF2, REEP2, GRK3, RAB6B, ANK2, OTUB1, WASF3, RAB5B, FGFR1, HNRNPH1, CLIP3, RASA4, DMAC2, PWWP3A, DPP8, PCBP1, MXRA7, TNR, ZNF703, MAP2K2, SARAF, NAA10, SUPT5H, PLCL1, ANGPT2, CAMK2N1, HNRNPDL, OGA, ISG15, ZNF428, CPNE1, MAL2, GCNT1, UBALD1, PFDN1, FADS1, ELAVL1, TSPAN7, SPIN1, GCN1, TRIM33, AP2B1, EPAS1, NRAS, NKAPD1, PRDX2, REC8, SLC6A4, CBX6, SERP2, P3H4, HMGB3, PMAIP1, PNMA1, GOLGA7, PTTG1IP, GLCCI1, STRIP1, RAD21, STMN1, ABHD14A, AMIGO2, EIF5, PLXNA2, MTLN, CLEC11A, ILK, TMX4, ATF6B, LDB2, ATP5F1B, CNBD2, GCH1, SPNS1, RAB21, GLRX5, ELL2, SLC4A8, MANBA, ZNF264, SUGP2, CACNA2D1, MCTS1, NDUFV3, HMGN3, SRPRB, CRMP1, C1QL1, UBB, MAGEL2, SSR2, GLTPD2, DDC, WASHC4, GAS2L3, BTBD3, KDF1, P4HTM, B4GALNT4, JAGN1, APOC1, POLR2G, H1-10, AGPAT4, ARGLU1, GATA4, ANKS4B, SMC2, GNS, MDM4, ZDHHC14, MYG1, TIMM13, SPATA33, NDUFS8, RBMX2, RPL7L1, BANF1, CACFD1, SUZ12, KHDRBS1, PALLD, POTEE, PLIN2, HNRNPUL1, AFDN, FZD3, C22orf42, DENR, SERF2, STK25, MAB21L4, KLF6, MAPK3, LOXL4, AK6, SLC39A10, ISL1, ARMCX3, ITGAE, PGLS, SRSF11, TLCD3B, H2AC6, UQCRQ, FKBP3, TPH1, ATP2B1, PUM1, UQCR11, POLR2F, RUNX1T1, SV2A, ACTG1, SCAND1, TMEM178B, SAC3D1, YIPF6, MEX3D, CXXC4, MOB1B, RTN4RL2, GALNT1, HNRNPA1, COMMD6, MBTPS2, GANAB, CDC42SE1, KIFBP, NEFM, KRT8, LYPLA1, CD200, FKBP1B, PTPA, TBCA, CLPTM1, TTC5, LGALSL, CADM4, RPL37A, EIF5B, DCTN5, ZNF711, GNAI3, EHMT2, RBMS1, NUCLEOLIN, ZFP36L2, NSD1, NCBP3, PTGR3, NSD2, HIPK2, H2AC8, ARID1B, RNF8, PRELID3B, RTN2, SNF8, KPNA2, RPL35, PCNT, REXO2, DDX42, PRCC, INTS11, MPC2, TMEM98, LSM10, CTNNB1, CFL1, SRP14, GAREM1, UCP2, LINGO1, MAT2A, TFDP1, CD164, GPR160, LLGL1, INPPL1, COA3, KIF19, CXCL12, ETV1, RPS28, HDGFL3, PILRB, ST6GAL1, BPNT2, SCN3B, NONO, RGMA, NAV1, FAT3, COPS9, ARPC3, ACTR2, ZC3HAV1, FGFR4, LMX1B, MAN2A1, MAPK6, PTP4A2, EBP, DDX39B, CADPS, SNX18, FAXC, TMEM132B, UBE2QL1, PABIR1, AGO2, SMPDL3B, MTREX, MAPRE1, MACROH2A2, TOP1, NOSIP, CLPTM1L, GPC2, PRPH, NDUFA2, ACTR1B, GEMIN7, DIPK1B, GRHPR, SLC25A6, PGM2L1, GNB1, VCP, KCNN3, NELL1, PFKM, GMFB, FTCD, PLEKHB1, C18orf32, GRINA, ENAH, B3GAT1, EGFL7, TPM1, STMP1, BAX, CAMK1D, TMEM147, TMEM9, FAM133B, MPST, PDCD5, SNAPC3, BAALC, PRSS12, CBLN1, NDRG4, MVD, RAB11A, MAGED1, TLE1, BTG1, SPTAN1, HPCA, DDX17, ANKRD46, DUSP23, HMGN1, TNPO2, IGFBP3, CXXC5, GRIN2A, CDV3, MRPS21, ZNF503, SNCA, SYT1, PCYOX1, ACVR1C, NDUFS5, FZD1, TMEM196, SSNA1, EFNA3, NECAP1, SNRPN, OSTC, SEC14L1, SMAD5, NAIP, SELENOI, EMC7, ONECUT2, PRICKLE2, PFDN2, AP3D1, UQCC2, TRIM44, RPS21, KRT19, ZNF593, HSD17B7, R3HCC1, MIGA1, NBDY, PGAM1, NKAIN3, DUSP8, WDR11, GNB2, VWA5A, ATG4B, RPL35A, ASCL1, EIF4EBP1, SYNJ2, SYNCRIP, MCUB, IGFBP2, NDUFB4, ANKRD11, AP2A2, SMARCA4, B3GALT6, MIDN, GDAP1L1, ZNF316, PLCXD1, RPIA, CCAR1, IQSEC1, STAU1, BEX5, PPP2R1A, PSMF1, ABLIM1, EMC6, PRAF2, FOXA1, RITA1, TSHZ1, UNC13B, YTHDF3, KCNK17, DCAF13, RNPEP, PARP6, FUS, ZNF462, NT5C3B, ATP5MC1, SRSF9, MGAT4B, RTL8A, EI24, RAMP2, CYCS, F12, MAP1B, HNRNPM, NSF, EVA1B, CANX, SF1, CNDP2, TACC2, NHERF1, VCL, SERINC2, ACP2, FNBP1L, DHCR24, DICER1, DLL3, SLC35E2B, KIF5A, MYCN, SYT5, SH3BP5, SORD, KIAA1191, RSF1, NAA38, RIMS4, SRSF3, C1orf122, KIF9, AGPAT1, CYB5R1, PABPC4, AKT1, RPS6KA3, HS3ST5, TIPRL, RAB3B, CXADR, SNRPF, C5orf24, USB1, PTRHD1, PAK2, RPS18, LSS, DCTN2, VAT1, SGPL1, MYL6B, MARCHF6, MEX3A, IRX2, NME2, AP2S1, POU2F2, HYOU1, RPL41, TIMM17A, NUTF2, PLS3, MCFD2, ASIC4, TBX3, EXOC7, SPTBN1, PGD, IRX1, ZNRF1, SHC1, CFDP1, SNU13, FSD1, HPF1, PPP2R3B, SMARCA2, TNRC6B, MIEF1, XKR4, UBE2L3, MOB4, TMEM200A, CRELD2, NAXD, UBA1, PBX3, MET, RPS5, ZNF467, EIF4EBP2, RPS6KA2, MPZL1, CIAO2B, GBA2, AHCY, NBEA, MAPK1IP1L, CNGA3, TUBB, ARID1A, PPP4R3B, ISOC2, HDHD5, UQCC3, SLC9A6, NDUFB2, HNF4A, MBOAT7, MXD4, ECPAS, GLP1R, PPP1CB, PGAP1, CDH3, HSD11B1L, FABP3, ARHGAP6, ATXN2L, CELF1, LIPC, BRD4, ATP9A, MSRB1, JARID2, ATP5MJ, TMEM245, S100A13, ELOB, CDK2AP1, SH3KBP1, ARFGEF3, CTBP2, DYNC1H1, GCHFR, KPNA3, TOMM22, CLSTN2, KCTD3, RUFY3, SYMPK, RPL3, SYP, MSN, MINDY3, OST4, RPL7, TMEM183A, FABP5, USP18, TLE3, TMTC4, SNRPD1, STK24, HDGFL2, AASDHPPT, CNOT7, SRSF10, CFAP65, UQCRH, SSTR2, PLPPR5, CNIH1, CDK5, AMBP, BRI3, CDH1, HCN1, ANXA6, CARD19, YIPF3, RPS3A, DCC, NEXMIF, EIF1AX, LMO4, SCNM1, PAK5, ATP5F1D, IPO9, CMTR2, UBQLN1, DYNLT1, SEC13, YPEL5, CSTF3, NDUFB1, SESN2, BRI3BP, CCT2, STRN4, FCGRT, ACAP3, C14orf132, SCN3A, ATP5F1A, EIF1B, CLCN6, CALR, PAX4, SCD, PXDN, ANKRD36C, PRRC2C, RPL10, UBE2S, ATP6V1F, MLLT11, THAP11, GDAP1, PAPPA2, SCAMP5, ELAVL2, NFASC, GLMP, RFK, RBM5, BNIP3, WIPI1, PSMA7, CCT6A, CHRNA5, MAGED2, KLC1, HIGD1A, SYT11, NCSTN, ARHGEF2, HINT1, VPS28, TMSB10, RBM8A, SRP72, MTMR4, MRNIP, CISD1, MANEAL, VIM, CLOCK, UBE2D2, ARL10, RNF208, CDH8, FLYWCH2, GPAT4, PAWR, PKDCC, PHB2, AKAP12, KHSRP, PGRMC1, STC1, SALL1, TM9SF3, ACTB, PGP, DRAP1, EIF5A, PLEKHJ1, GSTA4, CELSR3, NDUFS7, TAGLN2, P4HB, BCAM, HNRNPH2, ATP5MC2, CD81, TM9SF2, SLC22A17, FAM32A, CAVIN3, FAM20C, COPE, CERS6, CAMTA1, DYNC1I2, ARID3B, MRPL20, FRY, CD276, IGDCC3, SEPTIN9, PLEKHA1, CLIC1, EIF3B, NDUFS3, FKBP10, PLCE1, SFPQ, ARL4C, NRDC, TOP2B, ISCA1, IFI6, RTL8B, A1CF, PPM1G, PCNX4, IDI1, CTNNBIP1, APOC3, ADA2, RPS26, KDM5C, RETREG1, ALDH1A1, SRSF6, TPST2, METTL9, SPATA20, AP1M1, KCNJ6, PPP1CA, FKBP8, PYCR1, COMMD7, SLC33A2, SIDT2, BRD3, CHGA, CNIH2, CMTM3, GPRC5C, DCAF7, NDUFA3, RAMAC, TP53INP1, HNRNPK, BSCL2, APEX1, FDFT1, SUMF2, SEZ6L2, UBE2M, SPATC1L, C11orf58, ABCF1, ALDH7A1, NDUFAF8, KMT2B, TLE4, NOVA1, SLC38A1, RPLP0, ATP5MK, HES6, SEC61G, MSL3, FASN, MRPL52, CSNK2B, NAPB, RPS29, FSIP2, EID2, CCNL2, MTHFD2, HTRA1, PAIP1, CD24, RTN4, LY6E, TMEM163, STARD10, RPLP2, POLR2H, APOE, DHX9, GPR27, CHMP3, RNF157, DYNLT2B, SLC29A4, UBE2R2, SUSD4, ATP5MF, CTSZ, ERG28, FNIP2, TMEM176B, DAAM1, FAAP20, EIF4B, BRINP1, TENT5A, GOLM1, YWHAZ, PCDH7, EPHX1, GLUL, CTXN1, RBM7, SERBP1, MTX1, ETFRF1, CHCHD10, CS, MLF2, TAFA5, HSPA5, LARP1, NSMCE3, PPP1CC, GDI2, ZNF512B, UBE3A, RPL7A, CBX5, ABCD4, SOX4, RNF7, SCOC, FADS2, LZTS1, LRRFIP1, DDX21, NREP, NAT14, PHC2, SARM1, RPL28, AIF1, LSM7, MTHFS, MAFB, B4GALT5, ERBIN, SC5D, NSG1, PDZK1, LOXL2, GLRX, RAB33A, EIF3A, TMEM242, RTF1, LIPA, CPT1C, STARD7, YTHDF2, LSM8, NACAD, PLD3, UBR4, PPP6R1, LRRN3, KPNA6, NEDD8, LOXL1, PCSK7, GPX7, TRIOBP, CNOT9, ELAVL3, LDOC1, SMAD1, NIPSNAP2, DNAJB11, RBM17, MAF, DBNDD1, UBL3, HNRNPC, AP2M1, JUP, RAC3, HMBOX1, TZMP1, MAPK8IP2, HM13, BTBD17, VAV2, CHODL, MAP6, RAB3D, SEPTIN11, YME1L1, SLC30A7, PCMT1, ASPH, CAPRIN1, HSPA8, MTMR9, ANKRD50, SRM, KIDINS220, PAFAH1B2, SEC61B, CKB, TNPO1, CBX3, SLC25A5, PNMT, FBRSL1, FLOT1, WFDC2, OCIAD2, TMEM132A, ZNF738, ABAT, CCDC28B, TIMM8B, TP53I11, TMSB15A, RAD23B, ADISSP, SLC7A8, FEV, SEM1, IDH1, RPS15, RPS23, UQCRFS1, HNRNPA3, NDN, AZIN1, RANBP1, FAM53C, TMEM59L, NOP10, RPL36, YWHAG, MSL1, MIEN1, NAGK, ADAM10, TIMCC, PCDHB2, UFC1, DPYSL2, RGP1, SLC60A2, B3GALT1, ATP2A2, RNF5, YWHAE, HRAS, MACROH2A1, CLSTN3, SNRPG, DYNLL1, RPL18A, PTOV1, NLRP1, COA4, MRPS6, CDH4, LUC7L2, ALDH2, MSRB2, FARP1, ZYG11B, TMEM33, PDXDC1, NICOL1, COX8A, RPL29, PSME4, GDF11, ADAMTS5, TOX3, SLC16A11, KGD4, KDM5B, PBX2, IGF2BP1, PIANP, LMX1A, HRK, NME4, SDC3, PARP1, SLC39A7, RAB11B, PHGDH, SYT2, FXYD6, FOXA2, USP22, POLR2J, STAT1, FAM219B, PYY, WDR45B, ATP5ME, CDH2, GDI1, UBE2V1, PKM, ZNF689, UQCR10, GNG3, HACD2, GALNT18, N4BP2, TPGS1, TAX1BP3, UNC119B, SLC1A4, BAG6, SET, HOOK2, UFD1, COL6A1, TPT1, NCBP2AS2, RPL9, RPL39, CHD7, STARD3NL, CYB5R3, GLYCTK, RSPRY1, EFHC1, MRFAP1, TOGARAM1, FSTL5, TP53I3, FGF12, DBN1, COX7A2, PABPN1, PSMB5, LRCH2, CXCR4, TERF1, RUNDC3A, DPY30, CHCHD1, GDE1, TMEM185A, CCNI, PCGF2, MED19, BASP1, RPS6KA6, RPS17, NKTR, RCN2, SON, GSKIP, COX6B1, SMAD9, RNF167, NCAM1, PNISR, SLC25A13, PRXL2A, CCT3, SEMA3A, NTM, VPS35, CIBAR1, USH1C, HDAC2, BCL2L1, CCDC112, CADM3, IARS1, RGS4, EDF1, GGH, CLCN5, MYH10, COX7C, C1orf210, SIX2, CCDC50, RC3H2, KTI12, G6PC3, SPON1, CD74, ETNK1, FIBP, RPL13A, CDK4, BOD1, KMT5B, CETN2, MARCHF9, BDP1, SEPTIN6, SLC12A7, CSGALNACT1, NASP, LCOR, UQCRB, CNOT1, STMN2, IRF2BP2, NETO1, WASHC3, PDLIM7, COX6A1, NPC2, RDH11, TRAPPC1, WASF1, PLAAT3, FRRS1L, LUC7L3, MRPS11, IGF2BP2, SVBP, PDX1, PGAP6, TMEM258, JUND, RPS7, GSK3A, XRCC5, FTL, UBTD2, RBM39, HSBP1, RNF24, H2AZ1, SCAMP4, ENDOV, WLS, DNAJC10, SLC29A1, KIF3A, NOL4L, ARHGEF7, TGFBR1, OPCML, BSG, RBX1, PALMD, APC2, A1BG, NOS1AP, HEXIM1, PRMT1, NME1, LPCAT1, TUNAR, CALB2, STOML2, RIOX2, PIP4K2B, MACO1, KHDC4, FOXN3, PHC1, RAC1, GRIN3A, GRK2, UBE2Q1, NEFL, TMA7, TRO, UBL5, GPRASP2, PPP4R3A, DNPH1, BUD31, CAPN2, NDST1, PHB1, PJA2, STX3, APLP1, N4BP2L2, MSI1, RPL6, SQLE, LMO2, HS3ST1, AKIRIN1, EPB41L3, ATCAY, TRIR, BID, TRAF4, RAMP1, COTL1, PTMA, SLC7A1, GABBR1, MZT2A, RDX, ATP5F1E, RCC1L, DDB1, UTP11, ARL2BP, PRELID1, NSD3, SIGMAR1, NR3C1, PRPF38B, LRRC24, MTRES1, SEC24D, EIF3J, KCTD16, PLPPR2, TMEM190, TMEM164, CNOT6, RGL2, TSPYL4, ZDHHC12, SF3B2, C12orf57, LRRN2, IREB2, BRD2, SRP9, EIF4A1, ESD, SESN3, SESTD1, TMSB4X, MDK, USP11, HSPBP1, SAMSN1, VLDLR, DMKN, JPT2, SNX7, NDUFS6, RANBP2, ATP6AP1, POLR2I, ABHD13, NAP1L3, PCP4, RPL21, SREBF2, FLVCR1, PLPPR1, ATP5PO, PCBP4, MRPL41, TIMM17B, MYEF2, SCARA3, PPIB, EBF1, SMARCD1, FDX2, ERH, PHKB, BACC1, FNDC3A, RPL37, CTBP1, KIF5B, SSBP3, HAPSTR1, MTSS1, TTR, HTATSF1, UPF3A, IP6K2, SELENON, EIF4G2, MANF, BMERB1, CASTOR2, ATXN7L3B, PANK3, PCBD1, APOOL, C19orf53, MYL6, YY1, BRK1, JPH4, ASTN2, KCNH6, RHBDD2, DCX, RPSA, PPP1R10, AURKAIP1, RAN, CAPNS1, KIF3C, SYT17, RAB29, SEZ6L, MAP7D2, SNRPB, GTF3C6, ARHGAP18, CSNK1E, TCAF1, VPS72, POLR2L, RET, DYNLRB1, PET100, LLGL2, ERMAP, RPL23A, RALA, GAL3ST1, MRPL12, ASS1, TAGLN3, MARVELD2, INPP5F, ATP5PF, CRYBA2, VKORC1, RPS6KB2, KLHL42, SBK1, CCNY, CDK5R2, ILF2, SDF2L1, DUSP16, ADIPOR1, ERGIC3, CALY, ADCY2, METAP2, RPS2, WDR1, UBE2J2, FBXW7, IFT22, MAPK8IP1, MARCKS, NUDT4, TBCB, GRIA4, FAM241B, SLC25A3, RAB5IF, ZNF580, CAND1, RSRP1, EEF1A1, CD99, CAPN1, CHRNA3, FAHD1, SETD5, KIAA0930, ZNF451, GNAI2, TMTC1, APOA2, BEX3, NDUFB11, EIF4E2, STARD4, EEF1B2, RDH14, RPS16, ENC1, FAM234A, AKR1C1, ACVR2B, SNRPB2, UBA52, GTF2I, EXOSC6, CEP170, NKX6-1, PLAGL2, C12orf75, DSP, ZBED1, PCNX2, MMP24OS, MCRIP1, MFAP2, SMIM32, CDC42, UQCC6, QPRT, USP9Y, DYRK2, ATP6V1B2, RPS19, CSDE1, LY6H, RABAC1, RND2, DCUN1D5, RHOC, COX7B, EVL, H3-3A, SREK1, SLC17A6, TRIM2, DCTN3, PFN1, SNRNP200, WSB1, VAC14, SLC25A1, RNASEK, PRKAR2A, ATF4, TCEA1, POLR1D, SSU72, YKT6, CARD10, ORAI3, LHFPL6, REEP3, DDX3X, CTDNEP1, MARCKSL1, LYPLA2, KIAA2013, PAFAH1B3, SLC25A14, LASP1, CEP126, SCCPDH, AP1B1, GCSH, RPS15A, TUG1, PRKAR1A, HACD3, DCTN1, CARHSP1, PIPOX, SPPL3, NIPSNAP1, HMGA1, HID1, ELOVL5, TMCC3, THAP12, PALM2AKAP2, PPDPF, CDK16, ENHO, NNT, HMGB1, CELF4, STMN4, INSM1, SLC39A9, MTFR1, IDH2, H2AC25, INTS13, HIGD2A, FGF14, MMUT, UBE2Z, ZNF618, AAK1, KLHDC8B, EIF2AK2, HMGCS1, POLD2, CELF2, PAXX, ARNT2, DCLK1, MGAT4A, NUDT3, EEF2, ARHGDIA, EPM2AIP1, MAFG, TMED3, ATP5PB, TMEM256, ANAPC11, PLPPR4, SREK1IP1, ZNF322, ATP6V0A1, GNG10, RBM4, TMEM176A, ERMN, RBMX, SH3BGRL3, SERPINI1, KPNB1, RPL18, SPOCK3, ARID3A, CPLANE1, KPNA5, COX5A, PLIN3, ZNF827, VTN, UTRN, YBX1, SPINT1, H2BC21, COPA, RPL32, PCGF3, COX20, UFM1, BTF3, ALG3, NFKB1, STC2, GUCY1A2, TMED2, PEG10, DDAH2, AGPAT5, CFAP298, PCYT2, SSTR1, TMEM97, MAP2K6, SYNE4, PTMS, RPS9, TCEA2, REEP1, RASSF6, CMTM6, PAPSS1, RAP2A, MAP1LC3A, PLPP3, SUMO4, PIAS2, MAST4, RPS19BP1, GNG2, ABI2, PRUNE2, UROS, FKBP9, SRCIN1, SPHK2, SENP2, PROC, ARF6, TM7SF2, PHF14, HSF1, RAB15, SPG7, ZNF281, MRPL14, TOMM40, GRAMD2B, C12orf76, ARFGAP2, ASIC1, ACAT2, BAD, PKD2, PPIA, BZW1, TTC14, MORF4L1, SHOC2, SUB1, NBPF12, CCT5, RNF187, TMEM74B, TMED8, CCZ1, DDX18, STT3B, RAB25, ELOVL4, AACS, CNFN, VIL1, ZBTB44, UBFD1, FAM89B, ZNF286A, RBM15B, AP3S1, COMMD9, LSM12, TCEAL7, IRF2BPL, SEC11A, RPS13, GPBAR1, HSPE1, CTNND1, LIMD2, VPS26B, PFDN4, QDPR, MRPS26, TUBB2B, PROX1, APOB, PDAP1, JPT1, FBLL1, SRRM4, NETO2, CELF3, FAM171A2, PPP3CB, EPN1, ITGA1, DEF8, SNRPE, MAP4K4, MED28, SUPT6H, ASAP1, ISX, EIF2S2, KIF21A, IGFBP5, PBX1, SPTSSB, MAPK12, ADCY1, PHLDA2, COXFA4, RCN1, RPL27, NEURL1B, RBBP4, F10, PLXNB1, RO60, RBP1, NUP58, PLXNC1, DVL3, LSAMP, NUDT16L1, ARPP19, IRGQ, GALNT14, PPP1R14B, BORCS7, CAPZA1, DPYSL5, SGCD, INA, MAIP1, PODXL2, ACTR1A, USP5, ATP6V1A, PDE3B, DHX36

Column: 12864_2024_10013_MOESM7_ESM.xlsx-SC-B_Neural_Genes-Unnamed_0
Genes (65): VLDLR, MLLT11, SOX4, NBEA, PCP4, H3-3A, CRMP1, NCAM1, RAB3B, SOX11, NAV1, BASP1, ABLIM1, ISL1, CACNA2D1, EVL, CD24, NEFM, APOE, ASCL2, INSM1, STMN2, HMGCR, FARP1, AKT1, RUNX1T1, ASCL1, DDC, CELF4, ARID1B, STMN1, DCX, MAP1B, ARID1A, GAP43, MDK, CALY, STMN4, C1QL1, CALB2, LSAMP, FXYD6, GTF2I, BTBD3, DPYSL2, CHODL, PLPPR5, KIF5C, SYT11, PLXNC1, ELAVL2, PLXNA2, RUFY3, ATP2B1, ONECUT2, NEFL, CADPS, MARCKS, CXCL12, CACNA1A, CHRNA3, CAMK2N1, PBX1, NTM, MARCKSL1
